Paper: PMC7026056
Gene lists read by software from the paper's tables and supplementary files (Rummagene). Names were converted to human gene symbols, whatever the organism studied; row order is not kept.

Column: 41398_2020_Article_737.nxml--Genes
Caption: Table **2**  Top GWS SNPs for each immune biomarker in blood serumFANCISLC39A12USP3,FBXL22UNKLVDRCNTN4ST6GAL2METTL9DDAH1TFPI,CALCRLSPTLC1,ROR2CENPFPITPNC1NDE1,MYH11ZFYVE28ZNF45,ZNF221TRAPPC12SLC8A1ZMAT2,WDR55,TMCO6,SRA1,SLC35A4,PCDHA2,PCDHA3,PCDHA1,NDUFA2,IK,HARS,HARS2,EIF4EBP3,DND1,CD14,APBB3,ANKHD1,ANKHD1-EIF4EBP3NPAS3LOC101927410FSTL5UBASH3B
Genes (16): CENPF, CNTN4, DDAH1, FANCI, FSTL5, METTL9, NPAS3, PITPNC1, SLC39A12, SLC8A1, ST6GAL2, TRAPPC12, UBASH3B, UNKL, VDR, ZFYVE28
